Paper: PMC11786146
Gene lists read by software from the paper's tables and supplementary files (Rummagene). Names were converted to human gene symbols, whatever the organism studied; row order is not kept.

Column: JMV-97-e70195-s012.xlsx-Sup_Table_4A-Unnamed_15
Genes (7): CLDN12, EXOC4, HLA-DQA1, KCTD16, NCS1, PHACTR1, UNC45B

Column: JMV-97-e70195-s012.xlsx-Sup_Table_4A-Unnamed_17
Genes (7): CDK14, EXOC4, KCTD16, NCS1, PHACTR1, SIGLEC1, UNC45B

Column: JMV-97-e70195-s012.xlsx-Sup_Table_4A-Unnamed_18
Genes (9): ADAM33, CLDN12, HMHB1, LRGUK, MRPL36, SLC35G3, SNX5, TBC1D7, YIPF5

Column: JMV-97-e70195-s012.xlsx-Sup_Table_4A-Unnamed_22
Genes (9): AKR1B10, HLA-DRB5, HSPA12B, NR3C1, OVOL2, RFFL, SIRT5, STEAP2, YIPF5

Column: JMV-97-e70195-s012.xlsx-Sup_Table_4A-Unnamed_23
Genes (10): ADISSP, AKR1B15, BANF2, FNBP1, HLA-DQA2, IRX4, KCTD16, NOL7, SLFN5, STEAP1

Column: JMV-97-e70195-s012.xlsx-Sup_Table_4A-Unnamed_24
Genes (7): BPGM, HLA-DQB2, LPCAT1, RANBP9, RRBP1, SLFN11, SPEF1

Column: JMV-97-e70195-s012.xlsx-Sup_Table_4A-Unnamed_25
Genes (9): CALD1, CENPB, FZD1, HLA-DOB, HMCN2, LIG3, MCUR1, PET117, SLC6A3

Column: JMV-97-e70195-s015.xlsx-Sup_Table_5-Unnamed_4; JMV-97-e70195-s004.xlsx-eQTLGen_blood_cis-eQTLs-Ensembl_Gene_ID
Genes (10): ADISSP, C9orf78, DDRGK1, GTPBP10, LRGUK, MRPL36, SLFN11, SLFN12L, SLFN13, SLFN5

Column: JMV-97-e70195-s015.xlsx-Sup_Table_5-Unnamed_5; JMV-97-e70195-s004.xlsx-eQTLGen_blood_cis-eQTLs-Gene_Symbol
Genes (11): ADISSP, C9orf78, DDRGK1, GTPBP10, LRGUK, MRPL36, SLFN11, SLFN12L, SLFN13, SLFN5, TBC1D7

Column: JMV-97-e70195-s009.xlsx-Sup_Table_6-Supplementary_Table_6_Genes_taken_for_transcript_analysis_Fluidigm_assay_ID_for_the_36_candidate_genes_and_housekeepers
Genes (34): ATP6V1G2, B2M, BAG6, C4A, C4B, CSNK2B, DDX39B, EPCAM, HLA-B, HLA-C, HLA-DPA1, HLA-DPB1, HLA-DQA1, HLA-DQA2, HLA-DQB1, HLA-DRB1, HLA-DRB5, HSD17B8, HSPA1B, HSPA1L, KRT18, KRT8, LST1, LTB, MCCD1, MICA, MICB, MUC22, NFKBIL1, NOTCH4, PBX2, POU5F1, RPL13A, TNXB

Column: JMV-97-e70195-s016.xlsx-Sup_Table_12-Unnamed_1
Genes (86): AIRE, ALX3, BATF, CPEB1, CRX, CTCF, DMBX1, E2F4, E2F8, EGR1, EGR2, EGR4, ELK1, ELK3, ESR1, ETV3, FEZF1, FOXC2, FOXD1, FOXO1, FUBP1, GATA3, GFI1B, GLIS1, GLIS3, HAND1, HMGA1, HNF1B, HSF1, IKZF1, INSM1, IRF1, IRF4, IRF8, KLF14, KLF5, KLF8, LEF1, LHX3, LHX4, LYL1, MECOM, MEIS1, MEIS2, NFIA, NFIB, NFIC, NR0B1, NR1D1, NR1H3, NR1I2, NR2E1, PAX8, PDX1, PRDM6, RARA, RARG, REST, RFX1, RUNX1, RUNX3, SALL4, SOX10, SOX2, SOX5, SP2, SP4, SRY, STAT1, STAT2, STAT6, TCF12, TEAD3, TGIF1, THAP1, TLX1, VSX2, WT1, ZFHX3, ZFP82, ZIC1, ZIC2, ZIC3, ZIC4, ZNF41, ZNF76

Column: JMV-97-e70195-s004.xlsx-ForgeDB_results-Unnamed_1
Genes (7): KCTD16, NCS1, PHACTR1, PTTG1IP2, SIGLEC1, SNX5, UNC45B

Column: JMV-97-e70195-s004.xlsx-RefSeq_closest_gene_data-Gene_Symbol
Genes (8): EXOC4, KCTD16, NCS1, PHACTR1, PTTG1IP2, SIGLEC1, SNX5, UNC45B

Column: JMV-97-e70195-s004.xlsx-GTEx_cis-eQTLs-Gene_Symbol; JMV-97-e70195-s004.xlsx-GTEx_cis-eQTLs-Ensembl_Gene_ID
Genes (9): C4A, GTPBP10, HLA-DQA1, HLA-DQA2, HLA-DQB1, HLA-DQB2, HLA-DRB1, HLA-DRB5, SLFN5

Column: JMV-97-e70195-s004.xlsx-ABC_contacts-Target_Gene
Genes (22): ADAM33, ADISSP, ADRA1D, AP5S1, ATRN, CDC25B, CENPB, DDRGK1, DNAAF9, FASTKD5, GNRH2, HSPA12B, ITPA, LZTS3, MAVS, MRPS26, PANK2, RNF24, SLC23A2, SMOX, SPEF1, UBOX5
